Gene lists read by software from the paper's tables and supplementary files (Rummagene). Names were converted to human gene symbols, whatever the organism studied; row order is not kept.

Genes (25): DDRGK1 BCL2L11 STUB1 BAK1 SYVN1 BAX BID P4HB TMBIM6 SIGMAR1 HSPA1A RACK1 TRAF2 SERPINH1 PSEN1 PPM1L NMI PARP16 COPS5 PDIA6 USP14 BBC3 TAOK3 PRRT2 ABL1
Column: v1.xml-Table_1-Protein

Paper: PMC8867924
